Gene lists read by software from the paper's tables and supplementary files (Rummagene). Names were converted to human gene symbols, whatever the organism studied; row order is not kept.

Genes (383): AARS1 ABL2 ACTB ACTN1 ADAMTS17 ADARB1 ADRB2 AIF1L AJUBA ALDH1A3 ALDH1L2 ALDH3B1 AMOTL2 ANKRD2 ANKRD33B ANKS6 ANXA3 AOX1 APBB2 ARHGAP23 ARHGAP29 ARHGEF17 ARSJ ASAP2 ASNS ASPHD2 ATP13A2 ATP13A3 ATP6V0A4 AUNIP BCL2 BCL2L1 BDNF BSPRY C1orf116 C8orf58 CAMSAP2 CAPN8 CARD10 CAV1 CAV2 CAVIN1 CBR4 CCBE1 CCDC71L CCDC80 CCL20 CCN1 CCN2 CCND1 CCND2 CD96 CDC25A CDC42EP2 CDC45 CDC6 CDH23 CDH4 CDK14 CDK2 CDR2L CEMIP2 CGN CHAF1B CLMN CLSPN COL12A1 COL8A1 COTL1 CPA4 CPNE7 CREB5 CRIM1 CTNNAL1 CYTH3 DCUN1D3 DDAH1 DDIAS DKK1 DLC1 DLK2 DNAJC6 DNMT1 DOCK5 DOK1 DOK7 DPYSL3 DSEL DUSP5 E2F1 EBNA1BP2 EDN1 EFEMP1 EGFR EIF4EBP1 EMP1 ENC1 EPGN EPHA2 EPS8L1 ETS1 EXOSC8 EXPH5 F3 FAM111B FAM86B1 FAP FARSB FAT4 FGF2 FHDC1 FIGN FJX1 FLI1 FLRT2 FOXF2 FRY FSTL1 FTSJ1 FYN GADD45A GADD45B GAREM2 GARNL3 GARS1 GAS6 GCNT1 GGT5 GINS2 GJA5 GLRB GPRC5A GPT2 GRAMD2A GRAMD2B GREB1L HACD1 HDAC7 HEG1 HES4 HOXB9 HPS5 HYI IGF2BP2 IGSF23 IL18 IL1A IL1B IL1RAP IL6 INPP4B IQCJ-SCHIP1 IRS1 IRX2 ITGA1 ITGA3 ITGB2 ITPK1 JAG2 JDP2 JPH1 JPH2 KCNG1 KCNQ3 KIAA0040 KIF23 KIFC3 KLF15 KLHL29 KRT17 KRT7 KRT82 KRT84 LACTB2 LAS1L LATS2 LETM2 LIMCH1 LONRF1 LRRC59 LYAR LYRM1 LZTS3 MACC1 MACF1 MAP1B MAP2 MAP3K9 MB21D2 MCM10 MCM2 MCM3 MCM4 MCM5 MCM6 MCM7 MELK MFAP5 MGLL MINDY2 MOK MRAS MRPL33 MTHFD2 MYADM MYLK MYO16 MYO1B MYO1C NABP1 NALCN NDFIP2 NDRG2 NEMP2 NOCT NPAS2 NRG1 NT5E NTN4 NUAK2 NUDCD1 OGFRL1 ORC6 P3H2 PADI2 PALLD PALM2AKAP2 PAQR4 PAQR8 PARD3B PAWR PCED1B PDLIM2 PEA15 PELO PHGDH PI3 PIP5K1A PKMYT1 PLCB4 PLD5 PLEKHA1 PLK2 PLOD2 PLXNA2 POLD1 POTEE POTEI POTEJ PPP1R13L PRDM5 PREP PRG2 PRICKLE1 PROSER2 PRPH PRR5L PTP4A3 PTTG1IP PTX3 PVR PXDC1 PYCR1 RAB32 RABGGTA RAD51 RAPGEF3 RAPH1 RBBP8 RBMS2 RBMS3 RFC2 RIMKLB RNASE7 RND3 RPS6KA2 RRM2 RUSC2 SAMD4A SBDS SCARA3 SCD5 SCEL SCHIP1 SEMA5A SEMA7A SERPINB13 SERPINB3 SERPINB4 SH2D3A SH2D5 SH3TC2 SHROOM3 SKP2 SLC16A13 SLC16A5 SLC1A5 SLC22A15 SLC22A5 SLC25A15 SLC25A19 SLC35F3 SLC38A2 SLC3A2 SLC43A3 SLC48A1 SLC4A5 SLC7A1 SLC7A2 SLC7A5 SMIM13 SNX24 SNX8 SOWAHC SPAG1 SPRY2 SPRYD3 SPRYD7 SRGAP1 STAC STARD13 STAT4 SUSD2 SV2B SVEP1 SYBU SYDE1 SYDE2 TAF1A TBC1D2 TCOF1 TEAD4 TEK TENT5B TERT TES TGFB2 TGM1 THBS1 THOC6 TIGD2 TINAGL1 TINF2 TLCD1 TMEM139 TMOD3 TNFRSF12A TP53I11 TPM1 TRIML2 TRIP13 TRNP1 TSEN15 TUFT1 TYRP1 UGCG USP1 USP25 USP43 VARS2 VEPH1 VGLL3 VPS25 VSIR WARS1 WDHD1 WDR76 WNT10B WTIP WWC1 WWC3 XDH XRCC2 YAP1 YDJC ZBED2 ZBTB38 ZFHX3 ZFP36L1 ZNF185 ZNF239 ZNF367 ZNF704
Column: 44318_2024_188_MOESM4_ESM.xlsx-Top_YAP_induced-Unnamed_1; 44318_2024_188_MOESM4_ESM.xlsx-Top_YAP_induced-Unnamed_2

Genes (133): AARS1 ACTB ADAMTS17 AIF1L ANKRD2 ANKS6 ARHGAP23 ASNS ASPHD2 ATP13A2 AUNIP BSPRY CAV1 CAV2 CCND1 CDK14 CDR2L CGN CHAF1B CLMN COTL1 CPNE7 DDAH1 DKK1 DLK2 DOK7 DSEL EBNA1BP2 EFEMP1 EIF4EBP1 EPS8L1 EXOSC8 EXPH5 FARSB FLI1 FLRT2 FRY GAREM2 GARNL3 GGT5 GINS2 GLRB GPT2 GRAMD2A HACD1 HES4 HPS5 IGSF23 IL18 IRX2 ITPK1 JAG2 JDP2 JPH1 JPH2 KIAA0040 KLF15 KRT7 LACTB2 LAS1L LYAR LYRM1 MAP2 MCM2 MCM3 MCM4 MCM5 MCM6 MCM7 MOK MRAS NALCN NUAK2 P3H2 PADI2 PAQR4 PARD3B PAWR PCED1B PDLIM2 PHGDH PKMYT1 PLCB4 PLXNA2 POLD1 POTEE POTEI POTEJ PREP PRG2 PRICKLE1 PYCR1 RABGGTA RBBP8 RBMS3 RFC2 SCARA3 SERPINB13 SH2D3A SKP2 SLC16A5 SLC1A5 SLC25A15 SLC25A19 SLC3A2 SLC43A3 SLC48A1 SLC7A5 SPRY2 STAC SUSD2 SV2B SVEP1 SYBU TCOF1 TEAD4 TERT TGFB2 TGM1 THBS1 THOC6 TLCD1 TMEM139 TPM1 TRIML2 TRNP1 WARS1 WNT10B WTIP YDJC ZBTB38 ZNF367 ZNF704
Column: 44318_2024_188_MOESM5_ESM.xlsx-cluster1-Unnamed_2; 44318_2024_188_MOESM5_ESM.xlsx-cluster1-Unnamed_3

Genes (143): ACTN1 ADARB1 ADRB2 AJUBA AMOTL2 ANKRD33B APBB2 ARHGAP29 ARHGEF17 ARSJ ATP6V0A4 BCL2 BCL2L1 BDNF C8orf58 CARD10 CAVIN1 CBR4 CCN1 CCN2 CCND2 CDC25A CDC42EP2 CDC45 CDC6 CDH4 CDK2 CEMIP2 CLSPN COL12A1 COL8A1 CPA4 CRIM1 CTNNAL1 CYTH3 DDIAS DLC1 DNAJC6 DNMT1 DOK1 DUSP5 E2F1 EDN1 EMP1 EPHA2 F3 FAM111B FHDC1 FIGN FJX1 FOXF2 FTSJ1 GADD45A GADD45B GAS6 GJA5 GPRC5A HOXB9 HYI IGF2BP2 IL6 INPP4B IQCJ-SCHIP1 IRS1 ITGA1 ITGB2 KIF23 KIFC3 KLHL29 LATS2 LETM2 LIMCH1 LONRF1 LRRC59 MACC1 MCM10 MELK MRPL33 MTHFD2 MYLK NABP1 NOCT NRG1 NUDCD1 OGFRL1 ORC6 PALLD PALM2AKAP2 PEA15 PELO PIP5K1A PLEKHA1 PLK2 PPP1R13L PROSER2 PRR5L PTTG1IP PTX3 PVR PXDC1 RAB32 RAD51 RBMS2 RND3 RRM2 RUSC2 SBDS SCD5 SCHIP1 SEMA7A SH2D5 SH3TC2 SLC16A13 SLC22A5 SLC35F3 SLC4A5 SLC7A1 SMIM13 SNX8 SOWAHC SPAG1 SPRYD7 SYDE1 SYDE2 TAF1A TBC1D2 TEK TENT5B TIGD2 TINAGL1 TMOD3 TNFRSF12A TRIP13 TSEN15 TUFT1 USP1 USP43 VEPH1 VPS25 WDR76 WWC1 XRCC2 ZNF239
Column: 44318_2024_188_MOESM5_ESM.xlsx-cluster2-jun_dox_vs_ev_dox_ENSEMBL; 44318_2024_188_MOESM5_ESM.xlsx-cluster2-jun_dox_vs_ev_dox_SYMBOL

Genes (104): ABL2 ALDH1A3 ALDH1L2 ALDH3B1 ANXA3 AOX1 ASAP2 ATP13A3 C1orf116 CAMSAP2 CAPN8 CCBE1 CCDC71L CCDC80 CCL20 CD96 CDH23 CREB5 DCUN1D3 DOCK5 DPYSL3 EGFR ENC1 EPGN ETS1 FAM86B1 FAP FAT4 FGF2 FSTL1 FYN GARS1 GCNT1 GRAMD2B GREB1L HDAC7 HEG1 IL1A IL1B IL1RAP ITGA3 KCNG1 KCNQ3 KRT17 LZTS3 MACF1 MAP1B MAP3K9 MB21D2 MFAP5 MGLL MINDY2 MYADM MYO16 MYO1B MYO1C NDFIP2 NDRG2 NEMP2 NPAS2 NT5E NTN4 PAQR8 PI3 PLD5 PLOD2 PRDM5 PTP4A3 RAPGEF3 RAPH1 RIMKLB RNASE7 RPS6KA2 SAMD4A SCEL SEMA5A SERPINB3 SERPINB4 SHROOM3 SLC22A15 SLC38A2 SLC7A2 SNX24 SPRYD3 SRGAP1 STARD13 STAT4 TES TINF2 TP53I11 TYRP1 UGCG USP25 VARS2 VGLL3 VSIR WDHD1 WWC3 XDH YAP1 ZBED2 ZFHX3 ZFP36L1 ZNF185
Column: 44318_2024_188_MOESM5_ESM.xlsx-cluster3-jun_dox_vs_ev_dox_ENSEMBL; 44318_2024_188_MOESM5_ESM.xlsx-cluster3-jun_dox_vs_ev_dox_SYMBOL

Genes (184): ACTB ACTN1 ADARB2 ADGB ADGRE3 AJUBA AKAP12 AMOTL2 ANLN ANXA3 AOX1 AREG ARHGAP11A ARHGAP29 ARHGDIB ASPM ATP13A3 AURKA AURKB B4GALT6 BCAR3 BCL2 BMAL2 BUB1 BUB1B BZW1 CAVIN2 CCBE1 CCN1 CCN2 CCNA2 CCNB1 CDC25C CDCA8 CDH4 CDKN3 CENPE CENPF CENPW CEP55 CKAP2 CKAP2L CKS1B CNN3 COL12A1 COL8A1 COTL1 CREB5 CSMD3 CTNNAL1 CXCL8 DEPDC1 DEPDC1B DKK1 DLC1 DLGAP5 ECT2 EFEMP1 ELAVL2 EPB41L2 EPGN EPHA2 EREG ETS1 FADS1 FAP FDPS FJX1 FLI1 FLNB FOSL1 FSTL1 GAS2L3 GPRC5A GTSE1 HJURP HMGB2 HMGB3 HMGCS1 HMMR IDI1 IFT80 IL18 IL1A IL1RAPL2 INHBA INSIG1 ITGA1 ITGB1 ITGB2 JPH2 KCNQ3 KIF14 KIF15 KIF18B KIF20A KIF20B KIF23 KIF2C KIFC3 KNL1 KRT6A KRT7 LDLR LETM2 LIMA1 LIMCH1 LYAR MCM8 MKI67 MOK MSMO1 MT2A MTBP MTHFD2L NAV3 NCAPD2 NEK2 NEK6 NEMP1 NT5E NTN4 NUCKS1 NUF2 NUP58 NUSAP1 OSBP2 PALM2AKAP2 PBK PCED1B PFKP PHLDA1 PITPNC1 PLAUR PLD5 PLK1 PRC1 PROSER2 PRR11 PTTG1 RARA RMND5A RND3 RRM1 RUMY1 RUMY2 RUMY4 SACK1A SACK1D SGO2 SH3KBP1 SHCBP1 SHROOM3 SLC35F3 SLIT2 SMC4 SNRPA1 SPAG5 SPARC ST18 ST3GAL3 STEAP1 SVEP1 TAGLN TBC1D31 THBS1 TOP2A TPH2 TPX2 TSNAXIP1 TSPAN18 TSPAN5 TTK TUBA1B UBASH3B UBE2C UBE2T USH2A VCAN WWC1 WWTR1 YAP1 ZBTB38 ZNF704
Column: 44318_2024_188_MOESM6_ESM.xlsx-siYT_gene_set-Unnamed_1

Paper: PMC11480203
